Paper: PMC11604704 (part 2 of 3)
Gene lists read by software from the paper's tables and supplementary files (Rummagene). Names were converted to human gene symbols, whatever the organism studied; row order is not kept.

Column: 41467_2024_54749_MOESM5_ESM.xlsx-MS_Exp3-Alternate_ID
Genes (2458): AGTPBP1, ARHGAP4, CEP350, MYBBP1A, IGF2R, CLTA, TCERG1, ENO1, TPD52L2, ASNS, REPS1, YWHAZ, SVIL, GALK1, PDCD4, COA3, RPL34, PADI2, DCP1A, ATP5MG, EEF1D, HSPA9, KTN1, HMMR, GATAD2B, JMJD1C, ASF1A, SNRNP200, RPL32, DDX17, HM13, HSD17B12, VCL, OTULIN, EIF5A, FKBP8, RPN2, HSP90AB1, TMOD3, RFLNB, FAM111B, B3GALT6, RAD21, DDOST, FUS, RAB3GAP2, BID, GSTO1, RNASEH2A, TSG101, MYO1G, BASP1, PHF23, SCYL1, RPL3, YKT6, ROCK2, CS, CREB1, DDX3X, SRGAP2, CCDC88A, RPA3, TBC1D8, RAB11FIP1, COIL, RANBP3, PAFAH1B1, APAF1, EIF3F, PTPN23, COX5B, CUL4A, TANK, RPLP0, ANXA2, SNRPD3, LTA4H, PSMD3, ARPC5, PPIP5K2, ZNF326, PABPN1, AGAP3, LRPPRC, ARHGAP17, CUL2, TMEM70, SRM, RPL13A, DICER1, GRK2, CCDC88C, PIH1D1, TXNDC9, PRMT1, SRP68, FLII, SNRPA, UBR4, NAT10, SEC23IP, PXK, N4BP1, VARS1, SF3B3, RPL37A, MAPKAPK3, RPL5, NHERF1, C1orf35, HDGFL2, SEC61A1, CORO1C, AIP, COPS3, PRPF38B, SERPINH1, DNMBP, HMOX2, PABPC1, LMNB1, LYST, NUP214, UMPS, CANX, LCP1, TUBB6, SNRNP27, MAP2K1, LBR, KEAP1, BCAS2, CC2D1A, CWC25, AP2B1, AP3S1, ANP32A, PDHX, HP1BP3, CAPN1, SEC62, EIF2B5, PPP2R1B, UBR5, SPECC1, MYH9, IL16, LSM14A, RAVER1, DIMT1, H1-5, TBC1D5, CPNE3, G6PD, SCP2, CSNK1A1, OXCT1, HSD17B4, LAMTOR1, MRPL38, NMT1, TPI1, NF1, SEC61B, COPE, ZBTB11, TTK, PSMB9, BCAR1, TST, RPS21, SON, TXNRD1, RIN3, PPP1R18, PRKRA, TAP2, SET, HSPB1, SPOUT1, NIPSNAP1, PSME1, PRKDC, ATP1B3, GNL3, TARDBP, KIF11, RPL23, RPS12, ANLN, DCTN2, PEX19, TECR, HLA-A, JAK1, MRPL41, INPP5D, WASF2, HNRNPA0, H1-4, ACTR2, LPCAT1, DLAT, MAP4K2, SSBP1, CCAR1, ENSA, DCPS, EXOC2, ATP6V0D1, MRPS23, TRAP1, ATP2A2, SYK, PC, CDK9, TXNL1, PRPSAP2, PAK1IP1, RAB1A, SAP18, NUDC, PKN1, SHC1, MRPS21, STAU1, GAPVD1, MTMR12, SNRPD1, PRPF31, MTHFD1, XPO5, SDCBP, TAF15, FYB1, RPS6, GEMIN5, AGAP2, SRRM2, TES, KRT1, EEF2, PCNT, RAB11B, CCDC86, MRPL44, XPO4, CIAO2B, NFKB1, KHDRBS1, DNAJC21, KPNA3, RAB1B, HELZ, CLMN, SART1, NOP56, DGKZ, EP300, S100A9, RASSF2, NCKAP1L, CTSA, KIF5B, AKAP8L, RPS19, GSS, RAD50, PCBP1, VAPB, ZCCHC17, GLO1, PECAM1, EIF3E, DHCR24, NME2, EPB41L5, GTF3C1, SFXN1, PDCL3, TAOK3, DCPH1, TNPO1, IRS2, C11orf98, PPA2, RASSF5, PSME3, TM9SF3, AIFM1, GAS7, GPATCH4, EIF4B, SERPINB8, BCAP31, CFL1, DNM2, KPNA1, MDH1, ELAVL1, CYB5B, SPTLC2, SLC39A10, WDHD1, LCN1, TIMM23, IRAK1, BRD3, SLC25A15, NDUFA13, NUMA1, SCAMP3, CNOT7, PGLS, HDHD5, ATP6V1H, MRPL12, TMPO, PDIA4, PHRF1, PRDX2, MYDGF, SIGLEC5, MRPL17, PHGDH, CHMP2B, BSG, MRPL9, ANPEP, SNW1, EIF1, IST1, GMPS, MTRR, PRPF39, SMN2, TMX1, RSRC1, PRPF19, USP8, MAP7D1, RANBP1, TIMM13, B2M, SEC24C, MEF2D, SKP1, TDRD7, STIP1, NRDC, GIT2, RAPGEF6, CTSG, CYCS, EIF2B4, MRPS27, CCDC50, PRDX3, EWSR1, TIMM44, FOXK1, ATP1A1, DPYSL2, PNP, LNPEP, DIAPH1, OSBPL8, UGP2, CSDE1, STAM2, MED1, SH3KBP1, DAXX, THEM6, TKT, HYOU1, KIF15, UCHL3, CCT4, IGF2BP1, LPL, ABCC1, TRMT112, NIFK, ESYT1, FKBP5, TAOK1, JMJD6, SH3BP1, C2CD2L, NUDT4B, POLR2B, FLNA, DDX47, WIPI2, RELA, BDH1, STIM1, USP14, ARHGEF2, SBSN, CCS, DDX18, KRT14, WDR11, ABCD3, CDV3, RPS17, PPP2CA, CDC42, HGS, EIF5B, MYO1F, IK, CPSF3, MYO9B, DCTN4, ELP4, INPPL1, PGD, NSUN5, BAG6, MANF, BCCIP, STK38, PRDX5, U2SURP, RPS3, FRYL, DOCK8, ANXA4, ARHGEF18, PSMB5, MRPL20, PTPN12, UCHL5, ZYX, OPA1, RTN4, ACTL6A, GLRX, CEP85, IKBIP, CLASP2, AP3M1, EIF4E, ARL6IP5, MCCC2, DDX21, GGH, STAM, NCLN, LDHB, NDE1, MYL12B, EVL, SRP72, PLK1, XPO1, SMC4, BEX1, EDC3, PPP4R1, LCP2, SLC25A4, SNX3, PELO, PKM, ACTBL2, HINT2, RANBP2, KDM3B, ANKFY1, SNX6, NACA, VDAC3, TBC1D1, PPP6R3, ARF6, ZC3H18, EIF4G3, SOD1, SIPA1, CRYBG1, MRE11, PTK2B, SF3B5, RBM17, QKI, ARFGAP3, VAT1L, SPTAN1, SH3BP2, SLU7, STK39, SUCLG2, RAB6A, ANXA5, VTA1, AP1G1, CDK6, GOLGA8N, NPLOC4, NEK6, PSMC5, CNOT9, GSTP1, KYAT3, CES1, STAG2, AKAP9, CD70, PSMC2, BLVRA, EXOSC8, SCRIB, SUB1, MRPS15, ANXA11, CSNK2A1, CEP97, ARHGEF6, ARGLU1, RAB18, TNFAIP2, ATP5F1D, ERC1, TBL2, PIK3CD, USP15, TUBB, AQR, PDCD6IP, THEMIS2, TMX4, NSDHL, ERCC6, CHMP2A, PYM1, FKBP3, ATAD3A, NNT, ACSL3, GDI2, MOV10, SERBP1, SH2D3C, CAPRIN1, TFRC, MVP, PSMC3, DNAJC3, MRPL37, SEC24A, TIMM50, APEH, TPP2, ARHGAP26, RRM2, KIF2A, GPKOW, EIF3D, AHNAK2, MRPS31, DBN1, EIF4H, SLC25A1, UNC45A, COPS6, SRP54, PAIP2, SMC1A, CCNT1, RSBN1, RAP2B, SRPRB, EEIG2, KLC1, GRWD1, COX4I1, PPP2R2A, STK24, HK2, RECQL, SLC25A5, RARS1, HK1, VDAC2, SEC63, ILF3, RPL18A, RPS23, RAP1B, TRIM21, ECPAS, XRN2, ADRM1, DCTN1, FERMT3, SF3B2, XPO7, FAF1, NAE1, CAP1, MRPL34, FLNB, MRPL48, TNS3, ARAP3, PRKCB, DMXL2, ERP29, DDX23, RCOR1, RCN1, ZNF217, ARHGEF1, RRBP1, DNAJC13, UBE2E2, IPO8, PMPCA, ZC3H4, ALDH3A2, CDK1, DAP3, HCK, MRPL3, EPS15, IPO9, WDR44, GEMIN4, RAN, HNRNPAB, LGALS1, SCYL2, RPS14, TBC1D15, USP24, ABI1, VASP, HLA-E, DNAJB1, CBFB, MOB3A, C1QBP, TOR4A, DECR1, NOLC1, CAB39, SRSF6, CLTB, RASGRP2, SUPT16H, MDH2, ELAC2, MAGT1, TTF1, RAD23B, RPS18, HNRNPUL1, RAB2A, TPD52, NCF4, HNRNPD, CYFIP2, GTPBP1, PPFIA1, DYNC1I2, CHD1, ATP5F1A, ST13, RNASEH2B, BLVRB, HEXB, CTR9, CSRP1, GBP2, CCDC25, RBPJ, HNRNPH1, EIF3L, SUCLA2, ATP6V1E2, TFAM, RBBP4, ESF1, RPSA, CCT5, DUT, EIF5, PDAP1, CLIP1, BAX, GBE1, PGAM5, DYNLRB1, SP3, SRSF7, PFKL, UBE2N, IPO4, PTGES3, PRP4K, H1-3, C1orf226, AKR7A2, MT-CO2, CIP2A, KBTBD11, RPS13, CYFIP1, LZIC, CHMP6, SMAP1, KIF13B, ECHS1, TUBA4A, TXLNG, UBAP1, YWHAE, UAP1L1, NELFB, STEEP1, UPF3B, SASH3, PAK2, UQCRQ, CBL, CRABP1, FARSB, EEF1G, PSMA2, EXOC4, COPZ1, GHITM, TMEM109, CCT3, DNAJC5, SPAG7, DLGAP5, NDRG1, WDR1, GLOD4, AP2M1, CALCOCO2, HIRIP3, DDX27, PUM1, APEX1, KRT10, MKI67, ABCB10, SYNCRIP, GPRIN1, GMDS, TOMM22, NDUFB5, RPS11, ARF5, CUL1, PPIA, ACSL4, ZC3H15, CD99, SREK1, MAGED2, EVI2B, MTA2, PSAT1, IKBKG, MPO, TUBG1, HECTD1, ASCC3, ALYREF, CDK11A, LYPLA2, SAMSN1, CYB5R1, COPS7B, VIM, LUC7L, COXFA4, RBM3, YBX3, APLP2, PITPNA, CLC, GOLGA2, CLTC, TOP2A, BZW2, SUMO2, CCT6A, USP39, AP3D1, MAPK14, AP1M1, UBE2V2, RHOA, IQGAP1, DARS2, POP1, TRIR, MT-ATP6, RPL17-C18orf32, MRPL45, M6PR, HADH, ACO2, RPS5, BUB3, ABLIM1, STX3, EPRS1, PTPRC, PAIP1, ANKS1A, PRKAA1, NIBAN2, SFPQ, SLC3A2, ZNF706, PSMC6, TRMT6, TBC1D2B, CYRIB, PGM1, GSTK1, RER1, TIPE1, MRPL46, LARP4B, LARP7, RBBP7, PLD4, ALMS1, RALY, PAK1, ALDH16A1, NPEPPS, DCD, AHSA1, SACK1H, HNRNPA2B1, SAFB, WDR3, PSMD12, PSMD14, PLA2G4A, RIPK2, SSR3, DDX42, FIP1L1, POTEE, MICAL1, PSMA5, PTCD3, SLC1A4, GMFG, MED16, TUBGCP3, HNRNPF, SLC1A5, NDUFV3, FNTA, GTF2F1, HGH1, LARS1, RANBP9, MAT2A, SUN2, CTCFL, SEC13, MYCBP2, PPM1G, RPL31, FCHO1, MEPCE, DDX5, S100A10, NHP2, GNAI3, NKTR, ITSN2, RASAL3, ZC3H13, RASAL2, ATP5MF-PTCD1, ACBD3, S100A11, FAM111A, NDUFB4, DDX50, SHMT1, NIPSNAP2, KIAA0930, TM9SF4, UBXN1, LRRFIP1, ATP5F1C, PPIB, YTHDF3, PSME2, SPC24, KRT16, SUGT1, ZBTB1, VPS16, G3BP1, COTL1, NCAPH, SYNRG, PDLIM5, CKAP4, SERF2, BCAR3, PRKAR1A, WIPF1, CRK, CTSC, GAK, TAX1BP1, PSMA7, CEP55, HNRNPM, GOLGA4, LMAN1, PTMA, CUL4B, BRD9, YY1, RPL7, LRRC47, CLPX, ZW10, COX7A2, ATG3, RPL6, MRPS18A, MBOAT7, GATD3, RRM1, USP5, ECI1, PSMD1, SAR1A, RNPEP, MMS19, SDHB, ELMO1, SRP9, NKAP, HNRNPU, UBTF, MRPL55, ZNRD2, HSPA1B, CDC6, LACTB2, CAPN2, PICALM, RRP1B, MYOF, DYNC1H1, ELP6, TYMS, HDAC1, PTPN6, PPP5C, CHCHD3, EPB41L3, RAB11FIP5, RBM15, CDK5, ETFA, LGALS3, SLC25A6, PRPF3, PSMA3, PPP1CA, GATAD2A, NUFIP2, MFN2, SPG21, ACIN1, DTYMK, MCM7, PEBP1, RSBN1L, JPT1, RDX, ABHD11, EIF3J, HBS1L, WNK1, ACAT2, XRCC5, ABCE1, POLD1, MRPL24, PSTPIP2, LTV1, NEDD9, MRPL39, SKA3, TSC1, CA2, IMPDH2, ALDOA, SYTL1, NADK2, CSTF3, XRCC6, SPTLC1, RAPH1, RAB10, PDCD5, COPA, HNRNPA3, DOK2, ICAM3, OSBPL11, EIF2S1, PSMD8, HLA-C, NPM1, HOMER3, LRRC8C, FLG2, DVL1, STX7, EHD1, XRN1, SEC23A, MTDH, FCN1, TAF2, RPL27, CLINT1, RB1CC1, MAP4K1, RAB5C, PLCG2, VAV1, SPAG5, GTF2F2, DNAJC2, NAA25, STK4, PIK3CG, APMAP, ARRB1, PHKB, LETM1, CIT, DAGLB, HARS1, SRSF10, CELF2, ERP44, LRRIQ1, GDI1, CHTF18, DSP, CRIP1, SEC22B, SCAF8, RCC2, PLEKHA1, HRNR, TMSB4X, NSF, PITRM1, ABCF3, LSM3, IRF2BP2, TWF2, VAPA, SCAMP1, PAF1, GLG1, PRPS1, MACO1, PARVG, DHX38, CYP51A1, SART3, NR3C1, MRTFB, DOCK10, RUVBL1, KRT2, GTPBP4, RBBP6, AFTPH, ARL8B, ARRB2, TPR, PCMT1, ACLY, SNRNP70, UQCRB, CPT1A, HSPA4, RPL9, PYCR2, RAB27A, FHOD1, LRBA, NOMO1, RALB, H1-0, ACAA2, CDC123, GOT2, DNMT1, ESYT2, ACTN1, PES1, FAM91A1, CNKSR3, H1-10, PCCB, TLR2, ZNF106, BMX, NXN, RPS16, HADHB, SQOR, PNN, VAT1, SYNE1, COPG2, EML4, EPS15L1, PSMB6, TRIO, NELFA, GIGYF2, STAT2, EEFSEC, PPP6C, TCEA1, YWHAG, H3-3A, MALRD1, ADH5, PPT1, TXNDC5, SLC25A3, VPS35L, PRRC2A, KPNA2, RPL21, SNRPA1, NONO, ARL1, TCP1, LDHA, VAMP3, ATP2B4, CDC5L, CBR1, CBX3, GAPT, RPL4, PPP6R1, RPS15A, CAPNS1, LRCH3, IKBKB, RBM27, GNAI2, DNAJB12, CDK12, ARRDC1, STK26, SMARCA4, MRPL1, RASA2, ADI1, MATR3, RPL10A, RPS2, SRP14, AKAP8, TP53RK, SNAP29, ACTR3, ACO1, WDFY4, MID1IP1, AARS1, SACM1L, GORASP2, OBI1, UBE2L3, HSPA5, CLPB, PSMD4, ATP13A1, LACTB, SF3B1, PPP2R1A, GFPT1, SPATS2L, OTUB1, PIK3AP1, POLR2A, STOML2, DBI, MRPL23, CCT2, IMMT, DIS3, MTPN, HLTF, ARHGAP1, RPL19, RPL26, YARS1, CCDC6, POFUT1, SDAD1, PTPRE, STAT5B, UBA2, P4HB, ERCC6L, EIF2A, PACSIN2, SKAP2, EIF3A, MNDA, CHD7, XAB2, TACC1, AKR1B1, UQCRC2, DHX30, YTHDF2, SLC25A40, AKAP13, CORO7, ERAP1, OSBPL3, KHSRP, NCOR1, EEF2K, ELP1, PITPNB, NUP93, IRAG2, NKAPD1, TALDO1, S100A6, HDGF, WDR82, DNM1L, EEF1A2, RPS15, CPSF7, SERPINB1, PGRMC2, MTM1, RNH1, ARHGAP30, ARPC2, CAPZB, ITGAM, FAM120A, CLNS1A, MTCH2, BAG3, POLR1E, LANCL2, LIG1, DDX60L, RACK1, HNRNPH3, PLPBP, RBM26, RRP12, NAMPT, AP2A1, IVD, GSK3B, TMX3, CDKN2AIP, STT3B, MTMR1, UBE2M, CHAF1A, TARS1, PSD4, AASDHPPT, TOP1MT, PCNA, MRTFA, SSB, ANKHD1, BTF3, FRY, DIAPH2, CNGB1, HNRNPL, TMCO1, SNAP23, GLS, DLG5, STAU2, DLST, SSRP1, EPX, FDPS, HCLS1, MRPL33, ALDH9A1, RPS10, ARPC3, BZW1, ABCF1, POLR1F, YWHAH, CCNB1, SRSF3, SF3A3, BRAP, SLC16A3, ERAL1, ABCF2, ACACA, GSDMD, TLN1, SPI1, TNRC6B, HSBP1, SMC3, NRBF2, RABL6, RAB3D, SHROOM3, NUCLEOLIN, BCLAF1, PPP1R12A, MRPS12, TIAL1, SYNJ2, LAP3, ATP5F1B, RPL24, PIP4K2B, RFC1, IQGAP3, CSE1L, BAZ2B, GGCT, NSUN2, WAS, ANP32B, NUDT21, NEK9, PFAS, PCCA, SAP30BP, LMNA, ILF2, FDFT1, MLEC, EIF4G1, HLA-DRA, BTF3L4, DDX46, EXOSC10, PCK2, G3BP2, FMNL1, XPOT, REL, SMARCC1, MSH6, CHLSN, ECH1, MICU1, PUS1, RPN1, CYBA, KARS1, NFATC1, FSCN1, PUM2, ATP2A3, SH3BGRL3, PPA1, SATB1, SCAF1, KRAS, CALM1, MYD88, SWAP70, SERPINB2, PDLIM7, RIPK1, DYNLL1, CMPK1, OXA1L, MYL6, LIG3, DHX15, MRPL43, ADAR, CHMP4B, MRPL28, TP53I11, RAC2, DNAJA1, ATP5PF, IDE, HDAC5, CHMP1B, MAP4K4, PRKAB1, FARSA, PSPC1, CPT2, GAPDH, ACAD9, TPM3, EIF3G, PSMB4, CCDC124, MAP2K2, BOLA2-SMG1P6, EIF3C, RPL38, FAU, UGGT1, RPL28, H2BC5, BOP1, ELF1, USO1, DCTPP1, IPO5, SDHA, NCAPD2, HMGN3, TRIP12, CPD, EPB41, METTL9, PRKCSH, ALOX5AP, EHBP1L1, CASP8, TOMM34, NUDCD1, SDC2, N4BP2, ADD1, NELFE, TOR1AIP1, CAPG, PSMD6, MCM3, PAFAH1B3, PIK3R4, MATK, RNF20, FASTKD4, CNOT3, IDH3A, PAPSS1, SDF4, ZFYVE16, MCM2, DDX19A, ME2, KRT77, SLC25A12, CNN2, AIMP2, NOSIP, PSMA6, HSPD1, RPS6KA3, ATP5PB, POR, RFC3, RPL26L1, DNAJC8, GPAT3, TUBB4B, SEC24B, DPP7, CASP1, NDUFS2, PRPF40A, VPS26A, NEMF, PRUNE1, ASAP1, GTF3C3, TMA16, DCXR, VRK1, SCFD1, ALB, PFKP, PDIA5, UACA, SRRT, HDLBP, MACF1, STRAP, SRSF9, CD74, HSP90AA1, SLC25A11, SLC25A24, BUB1B, ACSL5, PSMD7, ARHGAP45, LAT2, OXSR1, TMEM165, SHTN1, CAMK2G, RPL23A, FTSJ3, KDM1A, RANGAP1, ADD2, LUC7L2, CD300A, UBE2I, MCTS1, CNP, GGA3, MARK2, PGK1, GOT1, SIRT6, ATXN2L, PYGL, VPS52, PCBP2, ARPC1B, MRRF, CALU, EPPK1, STT3A, PSMD11, RPL37, STXBP2, TMED9, EEF1E1, AZI2, LPP, CTDP1, NCAPG, ADSL, EHD4, PLEK, EBP, SUCLG1, ARHGAP25, RAB33A, FUBP3, MRPL27, TUFM, UQCRFS1, ACAP1, CCT8, NISCH, BIRC6, FLNC, GANAB, GTF3A, PSME4, COPS4, ACTC1, ZCCHC8, SNTB1, EIF3H, PHB2, NUCKS1, CPNE1, ACOT7, HSPH1, IFIT5, ZNF207, UBA52, IER3IP1, DHX29, PDCD10, RPS26, NCF2, FADD, CHD3, ERH, EMD, DCK, PYCARD, PPP1CC, PRPF8, GOLPH3, PDS5B, EIF2S3, HTT, TCOF1, ITGB1, FLG, EIF3I, ACACB, EIF2AK2, MAPK1, PSMA4, PLEC, ARHGDIA, CYBB, YBX1, LSP1, PSMD2, TMED10, SFXN3, APBB1IP, CDK5RAP2, RAB44, SNRPF, CD44, LASP1, MSN, SNX2, HSD17B10, ATP5PD, PRDX4, DHCR7, VDAC1, RCSD1, IKBKE, TRIM25, GRPEL1, CAND1, ERO1A, PGM2, MAVS, NFATC2, TRIP13, MLH1, NOP16, LRRK2, KRT86, ATP5PO, HOXA10, UQCR10, SLK, BAIAP2L1, SPATA7, SIGMAR1, RPS28, FH, GRK6, PRKCI, RPL30, ARFGAP2, RHOG, FNDC3B, CARHSP1, SERPINB6, RUVBL2, ELP3, APRT, RPS20, INF2, PLIN3, TTC4, PTPA, NAA50, ALDOC, UTP23, SPCS3, PRDX6, UBA5, DLG1, COPB1, EDC4, FKBP4, SCAMP2, USP10, DHX8, OCIAD1, PGAM1, DDB1, DDX20, PYGB, DDX41, AKAP17A, GIT1, EMC1, SRRM1, PCM1, LPCAT2, BRIX1, RPA1, CIAPIN1, FAR2, GALE, SPART, PXN, PABPC4, SQSTM1, DHRS9, DYSF, UBE3A, CEP72, NDUFV2, FMNL3, ITGB2, PNPLA6, TTLL12, MCM4, AIMP1, ADD3, DLD, NCK2, TTN, PAICS, MDN1, ATP5ME, RAB32, SBF1, SPN, CLUH, CLIC1, DOCK7, BTK, EIF2B1, AGO2, CCDC47, POLDIP3, SMARCE1, DDX6, NCF1, RFC4, DNM1, GLUD1, SRSF5, ELOC, LMAN2, MRPL18, SGPL1, OLA1, RAB8A, RABEP1, SLIRP, SCPEP1, BUD23, RPL22, PSMA1, PTBP3, PRAM1, EIF1AX, RPAP3, GPS1, NAXE, MRPS26, KPNB1, RTN3, PRG2, MYH10, RRS1, KPNA4, PFDN4, EMC2, XPNPEP1, EZR, CAD, NDUFA10, HSPA4L, HERC2, CUX1, ACADM, SLC7A5, FAM133B, PSMB1, SNX1, COX6C, YME1L1, ATP2B1, LYAR, GSN, DNAJA2, ARPC5L, PSMB2, UBASH3B, RTF2, ATG2B, RTRAF, SSR4, TBK1, MYO18A, MOB1A, NF2, API5, PDLIM1, MEF2C, SRI, ABR, PCDH19, AFDN, EIF4ENIF1, TAP1, MAP2K3, PRDX1, GPI, ATL3, MARCKSL1, AKR1C2, PMPCB, LSM12, MUC13, GART, STMN1, UTRN, REEP5, RPS4X, ETFB, FXR1, DNAJB11, SNX27, CLPP, SNX9, RPS25, CEP170, RBM34, VIPAS39, OGDH, CNDP2, HSPA8, ELMO2, POLD2, FCER1G, THRAP3, PLEKHF2, STAT1, RALGAPA2, PPIG, RPL15, HSD17B11, EIF3B, MICU2, JPH1, EEF1B2, AK2, ETF1, NDUFB10, AP3B1, RPS27L, STAT3, MTMR6, PRSS1, FRG1, TRIP11, SERPINB10, CPSF1, TAB2, JUP, CAT, SRSF11, ARFGAP1, YWHAQ, ANP32E, ARHGDIB, PLEKHA2, HLA-DRB1, KRI1, NOP58, NCBP2, PIP5K1A, CIRSR, UBA6, DENND3, FKBP15, DPY30, COPG1, GLRX3, PRKAG1, NDUFA9, ARID3A, ALG5, MCM6, MCM5, SH3BGRL, UBE2O, HNRNPUL2, CNOT2, SEC23B, STRBP, PRPF6, SAE1, ANKRD44, MTREX, SLC25A13, DOCK11, TOP2B, RPL18, NAA10, MAPRE1, TRA2B, NHSL2, GID8, PPP1R2, DBR1, LSM6, NAPA, KRT5, ATRX, PDCD6, FEN1, DGAT1, ATXN10, LPXN, KRT9, MBD3, PPP1R7, PREP, ARCN1, GOLGA3, IPO7, MCU, CPSF6, PPP4R3A, DKC1, ACTR1A, SRPK1, LUZP1, PTPN11, S100A8, RAP1GDS1, PDHB, ZC3H11A, SURF6, FASTKD2, MRPL47, ATG7, APOBEC3B, TRIM28, MPP1, NOS1AP, ANKRD17, MIF, TUBA1B, PREX1, SNRPD2, IRAK3, CSK, SNRPB2, SAMHD1, PFDN2, CSTB, C19orf53, TXN, NUP155, RSL1D1, SFSWAP, PIP4K2A, TSN, XIAP, ELOA, WASHC2C, DPP3, USP7, SH3BP5L, ATXN2, PSMD13, RFC2, EDF1, DNAJC1, SH3GL1, ITSN1, DDX24, GTF2I, IDH3B, MRPS18B, AGFG1, KIF2C, HNRNPR, ATP6V1B2, CTPS1, TPM4, CUL3, SF3A1, THUMPD1, AP4E1, UPF2, PSMB8, GCC2, DHX9, RPL36A, ATG4B, GRB2, PPIL3, ZC3HAV1, RAB14, ARAP1, U2AF1, DDX54, COX5A, SORD, CDC37, HTATSF1, RUFY1, TCF25, DDX1, UMOD, NAP1L4, AHCY, SSR1, PA2G4, KIFC1, MLKL, RPS9, CAMSAP1, SPTBN1, GADD45GIP1, HPCAL1, FADS2, HSPBP1, RPS3A, CYB5R3, UBE2K, SLC27A2, CYLD, DEF6, RPS7, PALM2AKAP2, RPL7A, DEK, YWHAB, COMT, AP1B1, HMGCS1, CORO1A, HADHA, GCN1, RIOK1, COG4, HVCN1, IDH1, MCTP2, AFG3L2, VBP1, AURKA, UQCRC1, MRPL54, THOP1, RPL12, UBAP2L, GFUS, STAMBP, HNRNPK, RTF1, ACADVL, ANXA1, H2AC12, UNC13D, CLASP1, HCFC1, LSM1, TNIP1, RPTOR, PHF5A, ZFYVE9, PCYT1A, CHD4, NCBP1, ARPC4, PTRH1, WARS1, PSMC1, NCKAP5L, MRPL22, USP47, RBMX, BOD1L1, IARS1, CREBBP, DENR, GBF1, HPSE, CPPED1, GSR, ELOB, COPS5, ARAF, SNX18, TIPRL, PPIL1, DYNC1LI1, GNB1, OFD1, PSMC4, GMIP, VPS51, RPS24, BIN2, LRRC59, TAOK2, LARP1, PHF6, IGF2BP2, CIRBP, EIF2B2, AAK1, KANK2, CACYBP, RRP1, RPL35A, RB1, KRT6A, PNKD, NARS1, HUWE1, TM9SF2, ANXA7, JPT2, CAST, RABGGTA, S100A4, MAP4, H4C1, CEP78, UBA1, LIMD1, STK10, MARCKS, ERLIN2, CTBP1, HNRNPA1, NASP, HSPE1, LRCH4, CNOT1, CEP131, ROCK1, TBCB, MBNL1, RPL10, SNX5, RBM25, ESD, PTPN13, RIPOR2, TOMM70, EIF4A3, DARS1, TXLNA, EIF4G2, SPCS2, TSNAX, CAPZA1, SMC2, AGTRAP, ACAP2, HEBP2, DOCK2, CRNKL1, H1-2, RNPS1, LRPAP1, U2AF2, LONP1, TRMT10C, SBNO1, PDHA1, CNOT10, PFN1, CCT7, IGBP1, DNAAF5, CCPG1, SORT1, OTUD6B, IDH2, TAGLN2, DHRS7, TOP1, EIF3K, HNRNPDL, SMAD3, USP9X, CAMK2D, PPP2R3A, TBCA, VCPIP1, ATP5MK, SMAP2, ANKRD22, SMNDC1, ARFGEF1, TSLIG3B, CHP1, PIGT, CAMK1, PRKACA, TSHZ3, SARS2, STXBP5, MESD, RABGAP1L, APOBEC3G, HINT1, HNRNPLL, AP2S1, CHID1, FAM107B, FUBP1, BIVM-ERCC5, DENND4A, FNBP1, CKAP5, AAR2, NCK1, NSFL1C, TOMM40, HLA-B, RBM39, EIF2S2, RSU1, ZFR, CRKL, MSH2, DBNL, AKAP1, PRIM1, SF3B6, PAPOLA, DPM1, UBAP2, SBDS, CTSD, ACTN4, GALM, RPL29, HMGB1, PDS5A, FAF2, DNAJC7, TRAM1, PDLIM2, MRPS22, RBM47, PPID, MCCC1, ARF1, DOK3, RPL13, WAPL, CORO1B, PHB1, EFHD2, MRTO4, CPOX, SRPRA, HAUS6, MYO6, PLD1, EBNA1BP2, SRSF2, DHX36, ARF4, LYN, GNG5, DNAJC9, EFTUD2, RPL35, PUF60, HMGB2, ARHGAP15, ACTB, GSPT1, SEC11A, DDX39A, ATP6V1A, PPP2R5D, ASF1B, REPS2, SEC16A, HIP1, PDIA3, CCAR2, GPX1, PIGS, AGL, RPL36AL, LIMA1, TNFAIP8, NUDCD3, CHMP5, PRMT5, NAP1L1, ARFIP1, GYS1, METAP2, CD2AP, GTF2H1, POM121C, PLEKHO2, CARS1, SPAG9, HSP90B1, PFDN6, PPIF, RSRC2, HMGA1, LUC7L3, RPL36, PSMD5, CHERP, PSMB3, TACC3, NUCB2, PPFIBP1, CLIP2, MRPL11, EIF3M, ATIC, FASN, CSNK2A2, TSR1, AP1S2, ITGAL, PTBP1, POLR1G, HEATR5B, GOLGA5, ARL6IP4, VAMP8, HERC4, SURF4, WWOX, RPLP2, RPS8, MRPL40, TYROBP, GYG1, RCN2, NAA15, C2CD5, ILK, CYC1, ERLIN1, HAT1, TMED2, PARP1, PRRC2C, TBC1D10B, SP110, RALBP1, LYZ, PPP3CA, AHNAK, NUMB, WDR6, CALR, ATP6V1C1, DVL2, H2AZ2, SF3A2, UPF1, NUDT5, EPG5, APOBR, RNF40, RPL27A, VCP, FANCI, FNBP4, TPT1, HK3, SYNJ1, EIF4A1, RASA1, RPL11, HLCS, ZNF598, ZRANB2, RPL8, ACOT1, CHD2, RPF2, RAB7A, GPATCH8, WASHC5, RPS29, KRT17, PARK7, DVL3, HOOK3, PDIA6, HACD3, GFM1, SREK1IP1, RBMX2, SRSF1, BPNT1, HMGB3, FABP5, KNTC1, COPB2, SMARCD2, RPS6KA1, ACAT1, SLC16A1, ADSS2, DRG1, CENPE, SYAP1, SRCIN1, HNRNPC, DHX16, VPS35, RNF213, FLOT2, SEC31A, WDR12, RPL14, EIF4EBP1, RBM14, EEA1, NCOA2, GNAS, BAG5, SHMT2, COPS2, PRKCD, SF1, GRHPR, PIP4K2C, NUP50, SCD, ARHGEF40, COLGALT1, SND1, EXOC1, RTCB, PM20D2, KIF4A, TYK2, PSMB7, CCDC88B, NUP210
